Paper: PMC10524160
Source: Rummagene, which extracts columns of genes from supplementary tables. Genes are given as human symbols even where the study used another organism, and not in the table's order.

Column: v319.xml-Table-Gene
Genes (7): TNNI3 MYBPC3 SCN5A MYH7 KCNH2 TTN CASQ2
